Source: Rummagene, which extracts columns of genes from supplementary tables. Genes are given as human symbols even where the study used another organism, and not in the table's order.

Genes (28): ABCA8, ACTL8, ASF1B, B2M, BARHL1, BLM, BNIP3, BRCA1, BRCA2, CA9, CDH1, E2F1, EXO1, FASN, FEN1, HK2, LOX, LPIN1, MCM6, MMP1, MMP14, PPARG, PTGS2, RAB6C, RAD51, RRM1, RRM2, SCD
Column: LC-024-D4LC00512K-s001.pdf-0-Target_gene_symbol

Paper: PMC11388701
